Source: Rummagene, which extracts columns of genes from supplementary tables. Genes are given as human symbols even where the study used another organism, and not in the table's order.

Genes (5): BTG1, DLC1, PIAS3, SMAD4, SNIP1
Column: fimmu-09-00522.nxml--Target_gene
Caption: miR-30**1**  Major molecular targets of miR-301a and their biological functionsGaxDLC1SMAD4PTEN and Wnt/β-catenin pathwayNKRF and PIAS3CDC14aSNIP1BTG1PIAS3

Paper: PMC5862795
